Paper: PMC11080482
Gene lists read by software from the paper's tables and supplementary files (Rummagene). Names were converted to human gene symbols, whatever the organism studied; row order is not kept.

Column: mmc2.docx-3-Database_CINAHL_Complete_via_EBSCO_Host; mmc2.docx-4-Database_ERIC_via_EBSCO_Host
Genes (19): FAU HTR1E PSMD1 RPS13 RPS15 RPS16 RPS17 RPS18 RPS19 RPS20 RPS21 RPS23 RPS24 RPS25 RPS26 RPS27 RPS28 RPS29 RPS5
